Gene lists read by software from the paper's tables and supplementary files (Rummagene). Names were converted to human gene symbols, whatever the organism studied; row order is not kept.

Genes (8): ATP5PF, F10, F2, F3, F5, F7, F8, F9
Column: 41746_2025_Article_2133.nxml-Table_4-F

Paper: PMC12708842
